Paper: PMC7413857 (part 1 of 2)
Gene lists read by software from the paper's tables and supplementary files (Rummagene). Names were converted to human gene symbols, whatever the organism studied; row order is not kept.

Column: mmc6.xlsx-colocalization_result_summary_b-Gene_symbol
Caption: a significant sQTL signal. Full results of the colocalization tests can be found in **Table S5**  Table S5. Colocalization Result Summary
Genes (23): ABLIM3, ARL17B, BCAS3, CCDC92, CDC42BPA, CYP2D7, ELMOD1, ICA1L, INO80E, JMJD7-PLA2G4B, MAPT, PGAP3, PHLDB1, RGS14, RNASET2, RTEL1, SHMT1, SLC39A13, SLC68A1, SNCA, SNRPC, TMEM175, TMEM263

Column: mmc7.xlsx-SE-Gene_symbol
Caption: two groups. Full information of the differential RBP expression analysis can be found in **Table S6**  Table S6. Significant sQTL RBP Pairs
Genes (341): AACS, ACADM, ACSF2, ACSF3, ACSL3, ADAM15, ADAMTS13, ADGRB2, AHI1, AKIP1, ALDH4A1, ALG8, AMACR, ANK1, ANKDD1A, ANKRD9, APIP, ARFGAP3, ARIH2, ARL16, ASNS, ASPDH, ATP6V0B, BANF1, BCAS1, BDH1, BFAR, BUD23, C1orf54, C2orf76, C2orf80, C2orf92, CADPS2, CAMLG, CARS2, CASP3, CATSPER2, CATSPERZ, CCDC183, CCDC32, CCDC66, CCHCR1, CCM2, CD46, CDC42EP1, CDPF1, CENPS-CORT, CERS5, CFAP276, CFAP69, CFAP96, CGREF1, CLEC2B, CMC1, CMC2, COL11A2, COX20, CSDE1, CSGALNACT1, CTU2, CWC27, CXXC5, CYP2D7, CYRIB, DCXR, DDX11, DEF8, DENND3, DENND5A, DFFB, DHRS1, DHRS12, DHRS4, DMKN, DNALI1, DPH3, DROSHA, DYNLT5, DYRK4, DZANK1, ECE2, EFNA1, EIF2D, EIF3M, ELOVL7, ELP2, EMID1, ENDOV, EPDR1, EPHX2, ERLEC1, ERO1B, ETFA, EXOSC9, FAAP20, FABP6, FAIM, FAM107B, FAM153A, FAM221A, FAM228B, FAM47E, FBF1, FEZ1, FGFR1, FLNB, FNDC4, FOLH1, FUZ, GATC, GCDH, GFM1, GRAMD2B, GSTO2, GTPBP10, GUF1, HAGH, HAP1, HAUS2, HIKESHI, HLA-DPA1, HPCAL1, HPS1, HPS4, HSD17B14, IFI27, IFI27L1, IFT122, IFT38, IFT88, IL17RC, INO80E, INPP1, INTS4, IP6K2, IQCB1, ISOC2, ITPA, KIAA0586, KRI1, KYAT3, LENG8, LGMN, LLGL2, LMBR1L, LMF1, LMO7, LST1, MAPDA, MAPT, METAP1, MFF, MGRN1, MGST2, MLF1, MLH3, MLST8, MMAB, MOBP, MOK, MPPE1, MRM2, MRO, MRPL18, MRPL32, MRPL55, MRPS35, MTERF4, MTG2, MTNAP1, MVD, MYO15B, MYO5C, NADSYN1, NAE1, NAPB, NAPRT, NDRG4, NDUFB1, NDUFV3, NENF, NMRAL1, NMRK1, NOTCH3, NOTCH4, NPEPL1, NR1H3, NT5C3B, NUDT2, NUP54, NUP85, NVL, OCIAD2, ODF2L, OGG1, OMA1, OPA1, ORAI2, OSGEP, P2RX4, P2RX7, P4HA2, PABPC1L, PACC1, PAK1, PAQR6, PARP12, PCGF3, PCNT, PFKL, PGAP3, PHYHD1, PIGQ, PIGX, PIK3IP1, PITRM1, PLEKHH1, PLK5, PNPLA6, POMZP3, POU6F1, PPA2, PPP1R7, PRCD, PRIMPOL, PRKAG1, PRODH, PRR4, PSMG4, PTPN18, PXK, PXMP2, PYROXD2, QRICH2, RAB3IL1, RAB40C, RABL2A, RAPGEF3, RGS14, RHOC, RHOT2, RIC3, RMND1, RNF212, RNF8, RNH1, RPE, RPGRIP1L, RPLP0, RPS6KL1, RSPH1, RTEL1, RWDD2B, SAXO4, SCAMP3, SCRN3, SDR39U1, SEC16A, SEC31B, SEMA4D, SERGEF, SERHL2, SFXN4, SH3BGR, SH3YL1, SHMT1, SIRAL1, SIRT5, SKIC3, SLC25A26, SLC25A32, SLC44A3, SLC4A11, SLC68A1, SLC75A1, SMIM8, SMPDL3A, SNCA, SNRPC, SNUPN, SNX11, SORBS1, SPATA20, SPATC1L, SPNS2, ST3GAL5, ST6GALNAC6, STARD3NL, STING1, STPG1, STYXL1, SURF1, TAMM41, TARS3, TBC1D1, TBCK, TBXAS1, TCOF1, TCTN2, THNSL2, THUMPD3, TM7SF2, TMEM129, TMEM141, TMEM18, TMEM230, TMPRSS5, TRAPPC12, TRIM26, TRIM65, TRIP4, TRPT1, TRPV1, TTC12, TTC21B, TTC3, TTC38, UBE2I, UBR7, UGP2, UPF3A, UQCRH, UROS, USP8, VARS2, VPS33B, VPS35L, WARS1, WASHC3, WASHC4, WIPI1, YBEY, ZBTB1, ZDHHC4, ZFYVE27, ZNF25, ZNF415, ZNF783, ZNF83, ZNF880, ZSWIM7

Column: mmc7.xlsx-SE-RBP_symbol
Caption: two groups. Full information of the differential RBP expression analysis can be found in **Table S6**  Table S6. Significant sQTL RBP Pairs
Genes (64): A1CF, ANKHD1, CELF4, CELF5, CELF6, CPEB2, CPEB4, DAZAP1, ENOX1, ESRP2, FMR1, FUS, FXR1, G3BP2, HNRNPA1, HNRNPA1L2, HNRNPA2B1, HNRNPL, HNRNPLL, IGF2BP2, IGF2BP3, KHDRBS1, KHDRBS2, KHDRBS3, LIN28A, MATR3, MSI1, PABPC1, PABPC3, PABPC5, PABPN1, PCBP2, PPRC1, PTBP1, QKI, RALY, RBFOX1, RBFOX2, RBFOX3, RBM24, RBM28, RBM3, RBM4, RBM41, RBM46, RBM5, RBM6, RBMS1, RBMS3, SAMD4A, SART3, SFPQ, SNRNP70, SRSF1, SRSF10, SRSF2, TARDBP, TIA1, U2AF2, YBX1, YBX2, ZC3H14, ZCRB1, ZNF638

Column: mmc4.xlsx-SE-Gene_symbol
Caption: identified in each brain region, together with the disease association, can be found in **Table S3**  Table S3. sQTL Summary
Genes (1068): AACS, AAMDC, AASDH, ABCB9, ABCD4, ABI2, ABLIM2, ABLIM3, ACACB, ACADM, ACCS, ACOT8, ACP1, ACSF2, ACSF3, ACSL3, ACTN1, ADAM15, ADAM8, ADAMTS13, ADCYAP1R1, ADD1, ADGRB2, ADGRG1, ADHFE1, ADIRF, AFAP1, AFDN, AFG1L, AFMID, AGAP3, AGRN, AHI1, AIMP2, AKIP1, AKR1A1, AKR1C2, AKT1, ALDH4A1, ALG8, ALKBH6, AMACR, AMDHD2, AMY2B, ANAPC11, ANK1, ANK2, ANKDD1A, ANKMY1, ANKRD11, ANKRD9, ANKS1B, ANTKMT, ANXA6, AOPEP, AP1B1, AP4M1, APBA3, APIP, APLP2, APP, ARAP1, ARFGAP3, ARHGAP10, ARHGAP17, ARHGAP21, ARHGEF11, ARHGEF40, ARIH2, ARL16, ARL17B, ARMC9, ARPP21, ARRB2, ASIC3, ASNS, ASPDH, ASPH, ASRGL1, ASS1, ATAT1, ATG13, ATP2B1, ATP5F1C, ATP5MK, ATP6V0B, AUH, AUTS2, BACC1, BAG6, BANF1, BBS4, BCAN, BCAS1, BCAS3, BDH1, BEST1, BFAR, BIN3, BPHL, BRSK2, BTN3A2, BTN3A3, BUD23, C1QTNF1, C1orf162, C1orf54, C2orf76, C2orf80, C2orf92, CAB39L, CACNA1G, CADPS, CADPS2, CAMK2D, CAMKK1, CAMLG, CAMTA1, CAPN10, CAPRIN2, CARD8, CARS2, CASP3, CASP8AP2, CASTOR1, CATSPER2, CATSPERZ, CBFA2T3, CC2D2A, CCDC136, CCDC183, CCDC32, CCDC43, CCDC66, CCDC78, CCDC91, CCDC92, CCHCR1, CCM2, CCND3, CCNL2, CCPG1, CD151, CD46, CD59, CDC25B, CDC42BPA, CDC42EP1, CDH22, CDHR3, CDK19, CDK5RAP1, CDPF1, CEBPZOS, CENPS-CORT, CEP112, CEP20, CERCAM, CERS5, CFAP119, CFAP221, CFAP263, CFAP276, CFAP44, CFAP69, CFAP96, CGREF1, CHD2, CHD3, CHKB, CHMP3, CHST6, CHTF18, CHURC1, CIAPIN1, CIMAP3, CLDND1, CLEC16A, CLEC2B, CLSTN1, CLTA, CMC1, CMC2, CNOT2, COL11A2, COPB2, COQ3, COX16, COX20, CPAP, CPEB4, CPLANE2, CPNE1, CPT1C, CPTP, CRIM1, CROCC, CRTC1, CRTC2, CRYZ, CSDE1, CSF1, CSGALNACT1, CTBS, CTDP1, CTSB, CTU2, CWC27, CXXC5, CYB5A, CYBC1, CYP2D7, CYP4F11, CYP4V2, CYRIB, D2HGDH, DBF4B, DCAF6, DCLK2, DCPH1, DCTD, DCTN2, DCUN1D4, DCXR, DDX11, DDX27, DDX39B, DEF8, DEMA1, DENND2B, DENND3, DENND5A, DFFB, DGKQ, DGLUCY, DGUOK, DHRS1, DHRS11, DHRS12, DHRS4, DHRS4L2, DHTKD1, DHX34, DHX38, DMAC2, DMAC2L, DMKN, DMWD, DNAAF11, DNAH1, DNAJA3, DNAJC24, DNALI1, DNM1, DNM3, DPH3, DPH7, DPYSL4, DRAM2, DRC8, DROSHA, DST, DTNA, DTNB, DTWD1, DYNC1I1, DYNLT5, DYRK4, DZANK1, EBPL, ECE2, ECHDC2, EEF1AKMT1, EEFSEC, EFNA1, EFS, EGFL7, EIF2D, EIF3M, EIF4G2, EIF6, ELMOD1, ELOVL7, ELP1, ELP2, EMID1, EMSY, ENDOV, ENTPD6, ENTREP1, EPB41L1, EPB41L2, EPB41L3, EPDR1, EPHX2, EPN2, ERAP1, ERBIN, ERCC2, ERLEC1, ERO1B, ETFA, ETFRF1, ETNPPL, EXD3, EXOG, EXOSC1, EXOSC9, F3, FAAP20, FABP6, FAIM, FAM107B, FAM114A2, FAM149B1, FAM153A, FAM185A, FAM193A, FAM219B, FAM221A, FAM228B, FAM47E, FAM47E-STBD1, FAM76B, FANCL, FAT1, FAXC, FBF1, FBH1, FBRSL1, FBXO25, FBXW11, FEZ1, FGFR1, FGGY, FKBP1B, FKRP, FLNB, FLOT1, FNBP1, FNDC4, FNTB, FOLH1, FOXRED1, FUBP3, FUZ, FXR1, GABPA, GABPB2, GABRA2, GALNT7, GANC, GAS7, GATC, GATD1, GCDH, GDPD1, GFM1, GGA3, GLE1, GLYR1, GNG2, GNPDA1, GNPTAB, GNPTG, GOLGA2, GRAMD1A, GRAMD2B, GRIA2, GRK4, GSAP, GSTM1, GSTO2, GTF2H3, GTF2IRD1, GTF3A, GTF3C5, GTPBP10, GUCD1, GUF1, GZF1, HACL1, HAGH, HAP1, HARS1, HAUS2, HDDC2, HEATR5A, HHATL, HIKESHI, HLA-DPA1, HLA-F, HMGXB3, HMOX2, HNRNPA1, HNRNPL, HPCAL1, HPS1, HPS4, HPS5, HR, HSD11B1L, HSD17B14, ICA1L, IDH3A, IDNK, IFI16, IFI27, IFI27L1, IFI44, IFT122, IFT38, IFT88, IFTAP, IKBKB, IL17RB, IL17RC, IL32, ILK, INO80E, INPP1, INPP5B, INPP5K, INSIG1, INTS4, IP6K2, IQCB1, IQCE, IQGAP1, IRAG1, IRF1, ISOC2, ITGB1BP1, ITIH4, ITPA, IWS1, JMJD7-PLA2G4B, KANK1, KAT7, KCTD17, KDM2B, KIAA0408, KIAA0586, KIAA1191, KIAA1755, KIF2A, KLHDC4, KLHL5, KNOP1, KNSTRN, KRI1, KTN1, KYAT3, L3MBTL2, LCP2, LDAF1, LDB3, LDLR, LENG8, LGALS8, LGALS9, LGMN, LLGL2, LMBR1L, LMF1, LMO7, LMTK1, LRP8, LRRC27, LRRC42, LRRC56, LRRCC1, LRRFIP1, LSM14A, LST1, LUC7L3, LYPLAL1, MACROD2, MAGI1, MAGOHB, MAN2B1, MAP2, MAP4K2, MAP4K4, MAPDA, MAPK12, MAPT, MATK, MAX, MBNL2, MCF2L, MCRIP1, MEAF6, MED15, MED17, MED24, MEGF6, METAP1, METTL22, METTL25B, METTL2B, MFF, MFN2, MFNG, MGAT5B, MGRN1, MGST2, MICAL1, MICAL2, MICALL2, MIF4GD, MKNK2, MLF1, MLH3, MLST8, MLXIP, MLXIPL, MMAB, MOB1A, MOBP, MOGS, MOK, MORN1, MPDZ, MPHOSPH8, MPPE1, MPRIP, MRM2, MRNIP, MRO, MROH6, MROH7, MRPL10, MRPL18, MRPL32, MRPL33, MRPL42, MRPL43, MRPL55, MRPS18C, MRPS28, MRPS33, MRPS35, MTCL1, MTDH, MTERF4, MTG2, MTNAP1, MTRF1L, MUTYH, MVD, MYBPC1, MYEF2, MYO10, MYO15B, MYO5C, N4BP2L2, NAA60, NADSYN1, NAE1, NAGPA, NAP1L1, NAP1L4, NAPB, NAPRT, NAXD, NBR1, NCOR2, NDOR1, NDRG2, NDRG4, NDUFAF6, NDUFB1, NDUFV3, NECAB3, NEIL1, NEK3, NENF, NFIC, NFU1, NGLY1, NHLRC3, NHP2, NISCH, NME4, NMRAL1, NMRK1, NOC4L, NOTCH3, NOTCH4, NPEPL1, NPHP4, NQO1, NQO2, NR1H3, NRCAM, NRSN2, NSFL1C, NSUN4, NT5C2, NT5C3B, NT5M, NTAN1, NTPCR, NTRK2, NUDT17, NUDT2, NUP42, NUP54, NUP85, NVL, OBSL1, OCIAD2, ODF2L, OGG1, OMA1, OPA1, ORAI2, ORC4, OSGEP, OTUD6B, OXNAD1, OXSR1, P2RX4, P2RX7, P3H3, P4HA2, PABPC1L, PACC1, PACRGL, PAK1, PAK1IP1, PAK4, PALM, PAPOLA, PAQR6, PARP12, PATJ, PCBP4, PCGF3, PCM1, PCNP, PCNT, PCSK4, PDE2A, PDE9A, PDLIM2, PDLIM7, PELI3, PEX11A, PEX19, PFKFB3, PFKL, PGAP2, PGAP3, PGM2, PHB1, PHF11, PHLDB1, PHLDB3, PHYHD1, PI4KB, PICALM, PIGF, PIGQ, PIGT, PIGX, PIK3IP1, PITRM1, PKIG, PLCB1, PLEKHA5, PLEKHA6, PLEKHB1, PLEKHH1, PLEKHM2, PLIN5, PLK5, PLPP4, PLSCR3, PLSCR4, PMF1, PMS2, PNPLA6, PNPLA8, PNPO, POLB, POLG, POMZP3, POU6F1, PPA2, PPFIA4, PPIL3, PPP1R7, PPP2R2A, PPP2R2B, PPP2R5C, PPP6R2, PPWD1, PRCD, PREPL, PRIMPOL, PRKAG1, PRKD2, PRKRIP1, PRMT5, PRMT7, PRODH, PRR3, PRR4, PRR5, PRTFDC1, PSAT1, PSEN2, PSMC5, PSMD13, PSMD6, PSMD9, PSMG4, PTBP1, PTDSS2, PTGES3, PTPN18, PTPN5, PTPRA, PTPRD, PWP2, PXK, PXMP2, PXN, PYROXD2, QRICH2, QSOX2, RAB3IL1, RAB40C, RAB5IF, RABEPK, RABGEF1, RABL2A, RALYL, RAN, RANBP3, RANGAP1, RANGRF, RAPGEF3, RAPGEFL1, RASA4, RASSF7, RBBP6, RBFOX2, RBIS, RBM23, RBPMS, RBSN, REPS1, RFC1, RFT1, RFXANK, RGS14, RHBDF1, RHOC, RHOT2, RHPN1, RIC3, RIDA, RILPL2, RIN2, RMND1, RMND5B, RMP64, RNASET2, RNF212, RNF8, RNH1, RNPS1, ROBO3, RPAIN, RPE, RPGRIP1L, RPL17-C18orf32, RPL21, RPL7L1, RPLP0, RPS3A, RPS6KL1, RSPH1, RTEL1, RUBCN, RUFY3, RWDD2B, RWDD3, RYR3, S100A13, S100A4, SAC3D1, SACM1L, SAMD4B, SAT2, SAXO4, SCAMP3, SCFD1, SCMH1, SCRN3, SDR39U1, SEC16A, SEC31B, SEMA4D, SEMA6A, SEMA6D, SERGEF, SERHL2, SERP2, SERPINB6, SETD5, SETMAR, SF1, SFXN4, SGSM2, SH3BGR, SH3GLB1, SH3YL1, SHC1, SHISA7, SHMT1, SIPA1L1, SIPA1L2, SIRAL1, SIRT5, SKIC3, SKIC8, SLC12A5, SLC15A4, SLC17A5, SLC25A12, SLC25A18, SLC25A23, SLC25A25, SLC25A26, SLC25A32, SLC25A41, SLC26A6, SLC27A3, SLC2A11, SLC35A3, SLC35E2B, SLC35F3, SLC39A13, SLC3A2, SLC43A2, SLC44A1, SLC44A3, SLC4A10, SLC4A11, SLC66A2, SLC68A1, SLC6A13, SLC75A1, SLC7A8, SLC9D1, SLCO1A2, SMG7, SMIM11, SMIM8, SMPDL3A, SNAP23, SNCA, SNED1, SNRNP70, SNRPA1, SNRPC, SNRPG, SNUPN, SNX11, SNX15, SNX19, SNX32, SORBS1, SORBS2, SPARCL1, SPATA20, SPATC1L, SPATS2, SPATS2L, SPIN1, SPNS2, SPRYD7, SPTLC1, SRGAP3, SRRT, SRSF11, ST3GAL3, ST3GAL5, ST6GALNAC6, STARD10, STARD3NL, STAU2, STING1, STPG1, STRN3, STX16, STX17, STX8, STYXL1, SULT1A1, SUPT20H, SURF1, SYNC, SYNGAP1, SYTL2, TAF1C, TAF6, TAMM41, TANGO2, TARDBP, TARS2, TARS3, TATDN1, TATDN2, TBC1D1, TBC1D10A, TBC1D31, TBCK, TBXAS1, TCF25, TCF3, TCF7L2, TCOF1, TCP11L1, TCTN2, TEDC1, TEX30, THEM4, THNSL2, THOC5, THUMPD3, TLE4, TLK2, TM2D3, TM7SF2, TMEM107, TMEM126A, TMEM126B, TMEM129, TMEM141, TMEM143, TMEM175, TMEM18, TMEM183A, TMEM192, TMEM209, TMEM230, TMEM245, TMEM263, TMEM44, TMEM50B, TMEM91, TMPRSS5, TMX3, TNFRSF25, TNK2, TNS1, TOR1AIP2, TPCN2, TPD52L1, TPD52L2, TPM1, TRA2B, TRAPPC12, TRIM26, TRIM35, TRIM37, TRIM46, TRIM65, TRIP4, TRIT1, TRMT1, TRPC1, TRPT1, TRPV1, TSLIG1, TSLIG3A, TSPAN15, TTC12, TTC21B, TTC3, TTC38, TTC7A, TTLL3, TXNDC16, TXNL4A, U2AF1, U2AF1L4, UBAP2, UBE2I, UBE3A, UBQLN1, UBR7, UBXN11, UGP2, UIMC1, UNC13A, UPF3A, UQCRH, URI1, UROS, USP16, USP8, UTP6, UTRN, VARS2, VCAN, VEGFA, VEZT, VPS29, VPS33B, VPS35L, VPS52, VPS53, VRK3, WARS1, WASF1, WASHC2A, WASHC3, WASHC4, WDR27, WDSUB1, WIPI1, WNK1, WNK2, XAF1, XYLT2, YBEY, YIPF1, YTHDC2, YWHAB, ZBTB1, ZDHHC20, ZDHHC4, ZFAND5, ZFYVE19, ZFYVE21, ZFYVE27, ZGRF1, ZNF138, ZNF146, ZNF177, ZNF211, ZNF222, ZNF25, ZNF286A, ZNF30, ZNF33B, ZNF384, ZNF415, ZNF419, ZNF641, ZNF653, ZNF664, ZNF680, ZNF783, ZNF814, ZNF821, ZNF83, ZNF880, ZNF91, ZNG1A, ZNG1F, ZSWIM7

Column: mmc4.xlsx-A5SS-Gene_symbol
Caption: identified in each brain region, together with the disease association, can be found in **Table S3**  Table S3. sQTL Summary
Genes (190): ABHD17A, ACTR6, ADD1, AKR1B1, ALKBH6, ANAPC5, AP1G2, AP4M1, APEX1, ARHGAP22, ARL16, ARL6IP4, ATOSA, ATP5MC1, BAG6, BANP, BEST1, BTAF1, CANX, CAPN3, CD46, CDK10, CDK11A, CDK18, CDK5RAP3, CDKN2AIP, CELF4, CENPX, CFAP410, CGREF1, CHCHD7, CHLSN, CHMP1A, CNTROB, CTSL, CWC25, CYP2D7, CYREN, DCTD, DCUN1D4, DDX51, DEF8, DGCR6, DGLUCY, DHPS, DNAJC11, DPH1, DVL2, DYNC2I1, EIF3F, ENTPD4, ERAL1, FAM153A, FBXW5, FLOT1, FTCD, FUZ, GGA2, GPS2, GSKIP, HDAC7, HLA-DMA, HMGN2, HNRNPA1, HNRNPH3, HPS1, HSD17B3, IFI27L1, ILKAP, IMP4, KANK2, KCNQ3, KLC1, LZTR1, MAPK12, MAPRE3, MED15, MORC2, MRNIP, MRPL11, MRPL21, MRPL43, MRPL55, NAA38, NAA60, NCBP3, NDUFS5, NECAB3, NFATC4, NFU1, NOP56, NPEPL1, OCIAD1, ODF2, PACRGL, PAK4, PANK2, PAQR6, PARK7, PARP2, PAXIP1, PCMT1, PDCD6, PHYHD1, PIDD1, PIGG, PIGT, PILRB, PLCD1, PLD2, PLEC, PLSCR3, POLR2J3, POMT1, POP5, PPIE, PPP4R3A, PTOV1, PTPN18, PTPRE, PUS7, PVR, RAB15, RABL2A, RABL2B, RAD52, RASGRF1, RBIS, RDH13, RNASEK, RNF123, RNF144A, RNF146, RNPEP, ROBO3, ROGDI, RPL13A, RPL17, RPL41, RPL7L1, RPS12, RPS2, RPUSD4, RSRP1, SDR39U1, SEC14L1, SEC61G, SERHL2, SH3YL1, SHKBP1, SLC25A3, SLC37A4, SLC39A11, SLC8B1, SNX15, SPACA6, SPAG8, SPATA20, SPNS2, SURF2, TAF15, TAF6, TAMALIN, TBC1D7, TBCD, TCF25, TESC, TLE1, TM7SF2, TMCO6, TMEM106C, TMPRSS5, TNRC6C, TPM1, TRIM24, TRPT1, TSPAN17, TTC19, TUBGCP4, TUBGCP6, U2AF1, UBE2I, UBQLN1, ULK3, UNC45A, WDR18, ZBED11, ZDHHC4, ZFPL1, ZNF621

Column: mmc4.xlsx-A3SS-Gene_symbol
Caption: identified in each brain region, together with the disease association, can be found in **Table S3**  Table S3. sQTL Summary
Genes (369): ABCC8, ABCD4, ABCF1, ABCF3, ABLIM2, ABTB1, ACIN1, ACSF3, ACTG1, ADAM15, ADCY2, ADGRG1, AFDN, AIRIM, AK5, ALAD, ALS2CL, ANKHD1, ANKRD10, ANKRD11, ANKS3, AP1G2, APTX, ARFIP2, ARL16, ARL6IP4, ARRB2, ATG16L2, ATP11A, ATP13A2, ATXN2L, BANP, BBS2, BPHL, BRD1, BRSK2, BTN2A1, BTN3A1, C16orf89, C1orf162, CACNA1C, CACNA1H, CACNB3, CALD1, CAPRIN2, CARS2, CBY1, CC2D1A, CC2D1B, CCDC90B, CCNL2, CCSAP, CDC27, CDK10, CDK18, CDK8, CDV3, CELF3, CELF5, CEP131, CERS5, CFAP119, CHD3, CHD4, CHD8, CHKB, CHRD, CIAPIN1, CIB1, CKMT1B, CLASP2, CLASRP, CLDND1, CLINT1, CLN5, CMC2, CNDP2, CNOT3, CNPY4, COBL, CORO6, CPNE1, CSF1, CTNNB1, CYB561D1, CYB5R1, CYP2D7, CYP2R1, D2HGDH, DCLK2, DCUN1D2, DDIT3, DDR1, DDX11, DDX19A, DDX39A, DDX39B, DDX41, DEF8, DENND6B, DGCR2, DGKA, DGKZ, DHDDS, DHRS1, DNAJC21, DNM1, DOCK9, DPH1, DPH5, DRC4, DUS3L, DYNC2LI1, DZANK1, EDF1, EFEMP2, EFNA1, EIF3I, EIF4A2, EIF4ENIF1, ELP4, EMC9, ENTPD6, ERVK3-1, EXOC7, FAM13A, FAM149A, FASTKD3, FBXO21, FBXW5, FCHO1, FDXR, FECH, FKBP8, FLII, FLYWCH1, FOXRED1, FUZ, GAA, GALT, GATD1, GFAP, GGA2, GHDC, GLYR1, GORASP1, GRAMD2B, HDAC10, HDAC7, HIPK2, HPS4, ICA1, IDH3A, IFT122, IGSF8, IL16, IMMT, INO80E, INTS11, IRF1, ISG20, ISOC2, KANK1, KAT14, KCNQ2, KIF17, KMT2C, KRABD3, LAMB1, LAMTOR4, LDHD, LIME1, LLGL2, LRRC75B, LSM14B, LST1, LTO1, LYPLAL1, MAN2C1, MANBAL, MAPK9, MARK2, MED24, MGAT4B, MGRN1, MICALL2, MIGA2, MKNK2, MLST8, MMAB, MPPE1, MPV17, MSI2, MT1G, MTCL1, MTFP1, MVD, MVK, MVP, MYL7, MYO9B, MYRF, NAGPA, NAPRT, NCOR2, NDRG2, NDRG4, NDUFA3, NDUFS7, NFASC, NME7, NOP2, NPAS2, NR1H2, NUDT17, NUP88, OBSL1, OGFOD2, OPTN, OSGEP, PAAF1, PAQR6, PARVG, PCMTD2, PCYT1A, PDCD2, PDE1B, PDHB, PDIA2, PER3, PFKL, PHYKPL, PILRB, PITRM1, PKD1, PKP4, PLXNB2, PNKP, POLDIP3, POMZP3, PPIL6, PPP1R9B, PPP6R3, PRELID3B, PRMT7, PRODH, PRR5, PRUNE2, PSAP, PSME2, PSMG4, PTBP2, PTOV1, PXN, RABGGTA, RACK1, RAD9A, RAP1GAP, RASSF4, RBFOX2, RBM6, RER1, REX1BD, REXO1, RHOT2, RIC3, RNF10, RNF126, RNF181, RNF216, RNH1, RPS15, SACM1L, SAP30BP, SCRN2, SDF4, SEC16A, SEC31B, SETD4, SETD6, SEZ6, SF3B2, SH3TC1, SIPA1L1, SIRT3, SLC25A39, SLC2A11, SLC35H1, SLC44A3, SLC5A11, SLC7A8, SMARCA4, SMPD1, SNPH, SNRPN, ST3GAL4, ST3GAL5, ST6GALNAC4, STAP2, STARD3, STK25, STOML1, STRADA, STRN4, STXBP2, SUGP1, SULT1A2, SYNGAP1, SYT1, SYVN1, TACC2, TAF1C, TAF1D, TASOR, TCEA1, TCOF1, TENT2, TFDP1, THBS3, TIAL1, TLE2, TMEM120A, TMEM130, TMEM175, TMEM25, TMEM91, TNFRSF25, TNIP1, TNK2, TOE1, TOR1AIP1, TP53I13, TRAPPC11, TRAPPC13, TRIM26, TRMT2A, TRMT44, TRMU, TRPC4AP, TSPOAP1, TTC13, TTLL3, TTYH1, TUBE1, TVP23A, UBE2D3, UBR5, UCHL5, UROD, USP36, VARS2, VEZT, VPS52, WAC, WASHC3, WDR47, WFS1, XRCC4, YJEFN3, ZBED11, ZC3H11A, ZDHHC11, ZFAND2A, ZFYVE19, ZMIZ2, ZNF333, ZNF544, ZNF692, ZNF839

Column: mmc3.xlsx-SE_Age_dependent-Gene_Symbol
Caption: age-, or sex-dependent genes and alternative splicing events are given in Tables S1 and **S2**  Table S2. Differential Splicing Events Summary
Genes (170): ABI2, ACBD5, ADAM15, ADCYAP1R1, ADD3, ADGRL3, AGFG1, AIFM1, AMPD2, ANK2, ANK3, AP1B1, AP3S1, APC, APP, ARVCF, ATF2, ATG16L1, ATP1B3, BICDL1, C2CD5, CADM1, CADPS2, CAMK2D, CAMTA2, CARMIL1, CHPT1, CLASP2, CLSTN1, CTNND1, CYLD, CYRIB, D2HGDH, DCLK2, DCTN1, DLG1, DLGAP4, DNAJC13, DOCK7, DOCK9, DTNA, EHBP1, EIF4G1, EPB41L1, EPB41L3, ERBIN, ERC1, ERGIC3, ETFRF1, EVI5L, FAAP20, FAIM, FAT1, FBXO8, FMNL1, FMNL3, GIT1, GNAS, GOLGA4, GRAMD1A, GSN, GTF2I, GUK1, HMGCLL1, IFT20, IFT38, ITSN1, KANSL3, KDM2B, KIAA0232, KIAA1191, KIDINS220, KIF21A, KIF2A, LIMCH1, LSM14B, MACF1, MADD, MAGI1, MAPKBP1, MEF2C, MEF2D, MICOS10, MLLT6, MRPL1, MRPL48, MRPS28, MSI1, MTFR1, MTMR14, MVK, MYBPC1, MYO1B, MYO5C, MZT2B, NADSYN1, NFE2L1, NME4, NPRL3, NRCAM, NSMF, NUCB2, OCRL, OGDH, P3H3, PANK1, PBX1, PHF14, PICALM, PLCB2, PPFIA1, PPIP5K2, PRDM2, PRUNE2, PSMA1, PTBP2, PTK2, PTPRF, PTPRS, R3HDM1, R3HDM2, RAB11FIP3, RABGAP1L, RAPGEF1, REEP6, RIMKLB, RPE, RPS6KC1, RTN3, RWDD1, SBF2, SERP2, SGCE, SHANK3, SLC37A4, SLC44A2, SLC66A2, SMAD2, SMARCC2, SMC5, SMG7, SORBS1, SPATS2, SPTAN1, SRCAP, SRCIN1, SYNE1, SYNJ1, SYNRG, TASOR2, TBC1D5, TFG, TLN1, TMBIM6, TNK2, TPD52L1, TPM1, TRAF3, TRIM9, TRIP10, TTC7A, UBE2A, UGP2, USP16, VPS26C, WDR27, WDSUB1, WNK1, ZFYVE21, ZFYVE27

Column: mmc3.xlsx-A5SS_Brain_region_dependent-Gene_Symbol
Caption: age-, or sex-dependent genes and alternative splicing events are given in Tables S1 and **S2**  Table S2. Differential Splicing Events Summary
Genes (988): AACS, ABCA5, ABCB8, ABCD4, ABCG1, ABHD11, ABHD17A, ABHD3, ABTB1, ACAA1, ACAA2, ACAD9, ACOX1, ACSL6, ACTL6A, ACTR6, ADAM11, ADAM15, ADAMTS13, ADAR, ADARB1, ADCY9, ADD1, ADGRB2, ADPRM, AFAP1L2, AFG2B, AFTPH, AGBL5, AIRIM, AKAP8L, AKNA, AKR1B1, AKR1C2, AKT2, AKTIP, ALDH1L1, ALKBH6, ALMS1, ALS2CL, AMDHD2, ANAPC15, ANAPC5, ANKHD1-EIF4EBP3, ANKRD36, ANKRD65, ANKZF1, AOC2, AP1G2, AP4M1, APBA2, APEH, APEX1, APRT, ARFIP1, ARHGAP22, ARHGAP4, ARHGEF40, ARIH2, ARL16, ARL6IP4, ARMC10, ARMCX2, ARMCX4, ARMCX5-GPRASP2, ARPP21, ASAH1, ASIC1, ATAT1, ATG16L1, ATG4C, ATOSA, ATP13A2, ATP13A4, ATP2C1, ATP5MC1, ATP5PO, ATPSCKMT, ATXN2, ATXN2L, AZIN2, B4GALT4, BACC1, BAG6, BCAR1, BCL11A, BCL3, BCL9, BCO2, BCR, BCS1L, BEND7, BEST1, BLTP1, BPTF, BRF1, BRPF1, BRSK1, BTAF1, BUD23, BZW1, C12orf57, C19orf47, C6orf136, CABIN1, CABYR, CACNA1A, CACTIN, CALD1, CAMK2D, CANX, CAPN3, CAPS, CARD19, CARD8, CARMIL3, CASP8, CCDC136, CCDC14, CCDC191, CCDC24, CCDC57, CCDC66, CCDC78, CCNDBP1, CCNL1, CCNQ, CCNT2, CD46, CDAN1, CDK10, CDK11A, CDK16, CDK18, CDK20, CDK5RAP3, CDK7, CDKN1C, CDKN2AIP, CELF3, CELF4, CENATAC, CENPC, CENPT, CENPX, CEP120, CEP164, CEP170, CEP95, CERS5, CES2, CES4A, CFAP410, CFAP70, CFL2, CGREF1, CGRRF1, CHCHD3, CHCHD7, CHD3, CHD5, CHD9, CHMP1A, CHMP4A, CHRD, CHTF18, CIAO3, CIBAR1, CIC, CIT, CIZ1, CLASRP, CLCN2, CLIP1, CLIP4, CLK3, CLK4, CLMN, CLN3, CLN6, CLPX, CLTCL1, CMTR1, CNBP, CNOT1, CNOT6, CNOT8, CNTROB, COL16A1, COL20A1, COMMD4, CORO7, CPEB1, CPNE1, CPNE6, CPSF7, CPT1C, CPT2, CRB1, CRELD1, CRK, CRYAB, CS, CSAD, CSPG5, CSTF1, CTDSP2, CTIF, CTNND1, CTSL, CTTNBP2, CUL2, CUL7, CWC25, CXXC1, CYB561A3, CYP2D7, CYREN, CYTH2, DALRD3, DAP3, DBNDD2, DCAF11, DCTD, DCTN2, DCUN1D4, DDX17, DDX19A, DDX46, DDX51, DDX56, DECR2, DEF8, DGCR6, DGLUCY, DHPS, DHX29, DIMT1, DLG4, DLGAP4, DMAC2L, DMKN, DMPK, DNAJC11, DNAJC16, DNAJC17, DNAJC19, DOCK7, DPAGT1, DPH1, DPH2, DRG2, DUS4L, DVL1, DVL2, DYNC2I1, ECE2, EEF1AKMT2, EEF2K, EFR3A, EHMT2, EIF2B5, EIF3F, EIF3K, EIF4B, EIF4G2, ELMOD3, ELN, ELOVL7, EMC1, EMC4, EML6, ENGASE, ENPP2, ENSA, ENTPD4, ENY2, EOLA1, EOLA2, EPB41L2, EPB41L3, EPHA10, EPS15L1, ERAL1, ERBIN, ESYT3, ETFRF1, ETNPPL, EVA1C, EXD3, EXOG, EXOSC1, EXOSC10, FAAP100, FAHD2A, FAM149B1, FAM193A, FAM219A, FAM219B, FAM47E, FANCL, FBXL19, FBXL2, FBXL6, FBXO38, FBXO44, FBXW5, FCF1, FDXR, FECH, FGFR1, FGFR2, FHIP1B, FIBP, FKBP10, FLAD1, FLNB, FLOT1, FMNL1, FPGS, FPGT, FRMD5, FTCD, FUZ, FXYD7, FZR1, GAA, GABARAPL1, GALE, GALT, GAPVD1, GART, GATD1, GATD3, GCDH, GDAP1, GEMIN2, GEMIN8, GGA1, GGA2, GGCX, GLOD4, GMPPA, GMPR2, GNB3, GNL3, GOLGB1, GON4L, GOSR1, GPAT2, GPR108, GPR162, GPRC5C, GPS2, GRHPR, GRIA4, GSKIP, GSTK1, GSTZ1, GTF3C1, HAUS4, HDAC10, HDAC7, HEMK1, HEXA, HEXD, HEY1, HMBS, HMGA1, HMGN2, HMGN3, HNRNPA1, HNRNPC, HNRNPH1, HNRNPH3, HOOK2, HPS1, HSCB, HSD11B1L, HSD17B7, HSD3B7, HSF1, HTRA2, HUS1, HUWE1, HYI, IDH3B, IFI27L1, IFI44, IFI6, IFT22, IFTAP, IKBKB, IL17RC, IL32, ILKAP, IMMT, IMP4, ING4, INPP4A, INPP5B, INTS14, INTS8, IQCJ-SCHIP1, IRF2BP2, IRF3, IRF9, ITCH, ITFG2, ITGA7, ITIH4, ITPRID2, JADE2, JMJD8, KALRN, KANK2, KANSL2, KAT2A, KAT6B, KCNQ3, KCTD18, KDM5C, KHSRP, KIF22, KIF2A, KLC1, KLF7, KLHDC4, KLHDC8B, KLHL17, KMT2C, KPTN, KRABD3, KREMEN1, LAS1L, LETMD1, LGI1, LIAS, LIG1, LMF1, LMO3, LRSAM1, LSS, LZTR1, MADD, MAGI2, MAGIX, MAN2A2, MAP3K3, MAP4K4, MAPK10, MAPK12, MAPK8IP3, MAPKAPK5, MAPRE3, MATCAP1, MATR3, MAU2, MBD4, MBD5, MED12, MED15, MED16, METTL23, METTL26, MFSD11, MGLL, MGME1, MIB2, MICALL1, MICALL2, MIER1, MIGA2, MLX, MMS19, MOBP, MORC2, MPI, MPRIP, MRNIP, MRPL21, MRPL43, MRPL55, MRPL9, MRRF, MST1, MSTO1, MTA3, MTCH1, MTERF4, MTFR1L, MTO1, MTX1, MUTYH, MVD, MYCBP2, MYL5, MYO19, MYT1L, MZF1, N4BP2L2, NAA16, NAA38, NAA60, NADSYN1, NALCN, NBPF3, NCBP3, NCK1, NCOR1, NCOR2, NDRG2, NDUFAF6, NDUFAF7, NDUFS5, NDUFS8, NDUFV1, NEBL, NECAB3, NECAP1, NELFCD, NEURL4, NF2, NFATC4, NFKBIL1, NFU1, NIT1, NKAPD1, NLE1, NLN, NME3, NME4, NOC2L, NOL3, NOLC1, NOP56, NPEPL1, NPEPPS, NPIPA1, NPL, NPRL2, NR3C1, NRXN2, NSD3, NSMCE2, NT5C, NT5C3B, NT5M, NTAN1, NTMT1, NUB1, NUBP2, NUCB2, NUDT16L1, OBSCN, OCIAD1, ODF2, OGFOD2, OGFOD3, OPN3, OS9, OSGEP, OTUD5, P4HTM, PABPC4, PACRGL, PACS2, PANK2, PAQR6, PARD3, PARK7, PARL, PARP14, PARP6, PASK, PAX6, PAXBP1, PAXX, PCBP3, PCBP4, PCCB, PCID2, PCM1, PCMT1, PCNT, PCNX4, PCSK4, PDCD6, PDE4DIP, PDGFRB, PDZD4, PER3, PEX1, PEX10, PEX5, PGAP2, PGM3, PHC2, PHKG2, PHLDB1, PHPT1, PHYH, PHYHD1, PIDD1, PIGG, PIGT, PIH1D1, PILRB, PITRM1, PKD1, PLCD1, PLD2, PLEC, PLEKHB2, PLEKHH3, PLK3, PLOD3, PLP1, PLPP5, PLPPR2, PLSCR3, PLXNB2, PNPO, POFUT2, POGLUT1, POLI, POLL, POLM, POLR2E, POLR2J3, POLR3H, POMT1, POMT2, PON2, POP5, POPDC3, POT1, PPIA, PPIE, PPIH, PPP1R1B, PPP2R2D, PPP4C, PPP4R3A, PQBP1, PRC1, PRDX1, PRKAG1, PRKCSH, PRMT1, PRP4K, PSMA4, PSMC3IP, PSMD6, PSMD9, PSME1, PSTK, PTGDS, PTK2, PTK2B, PTOV1, PTPN18, PTPRE, PTPRU, PTPRZ1, PUM1, PUS7, PVR, PYROXD1, PYROXD2, RAB15, RAB34, RABGAP1L, RABGGTB, RABL2A, RABL2B, RACK1, RAD51C, RAD52, RAD9A, RALGAPA1, RALGDS, RANBP3, RAP1B, RAP1GAP, RAP1GDS1, RAPGEFL1, RASA4, RASA4B, RASGRF1, RBCK1, RBIS, RBM3, RCHY1, RDH13, RELL2, REPS1, RFNG, RGS9, RHOC, RIOK3, RMND1, RMND5B, RNASEK, RNF123, RNF126, RNF13, RNF144A, RNF146, RNF185, RNF220, RNPEP, RNPS1, ROBO3, ROGDI, RPAIN, RPL13A, RPL17, RPL21, RPL41, RPL7L1, RPP25L, RPP30, RPS12, RPS15A, RPS2, RPS25, RPS6KA4, RPS6KB2, RPUSD1, RPUSD3, RPUSD4, RSRP1, RTEL1, RTN2, RWDD2B, SAFB2, SASH1, SCAPER, SDR39U1, SEC14L1, SEC31A, SEMA3B, SERGEF, SERHL2, SF1, SFSWAP, SH2B1, SH3YL1, SHKBP1, SIDT2, SLC11A2, SLC12A7, SLC22A17, SLC25A22, SLC25A3, SLC25A37, SLC26A6, SLC2A6, SLC35A2, SLC36A4, SLC37A4, SLC39A11, SLC44A3, SLC50A1, SLC52A2, SLU7, SLX9, SMARCB1, SMARCC2, SMIM29, SMPD1, SNRNP70, SNRPN, SNX11, SNX14, SNX15, SPACA6, SPAG8, SPATA20, SPATA6, SPEG, SPIN3, SPMIP6, SPNS2, SPTAN1, SREBF1, SRRM1, SRSF5, SSBP4, ST3GAL3, ST3GAL4, ST6GALNAC6, STARD10, STARD3, STARD4, STAT3, STK11IP, STK16, STK25, STK36, STOX1, STRADA, STUB1, STX16, SULT1A4, SUN2, SURF2, TACC1, TADA2A, TAF15, TAF6, TAMALIN, TANGO2, TARBP2, TARDBP, TASP1, TATDN1, TAX1BP1, TBC1D7, TBCD, TBL2, TCEAL3, TCF25, TCF7L2, TCTN1, TDRKH, TESC, TFG, THAP5, THBS3, THOC2, THOC5, THUMPD2, TIA1, TLE1, TLE3, TLN2, TM2D3, TM6SF1, TM7SF2, TMBIM6, TMCO6, TMEM106C, TMEM126A, TMEM128, TMEM134, TMEM145, TMEM150A, TMEM175, TMEM176A, TMEM208, TMEM218, TMEM68, TMEM79, TMEM94, TMPRSS5, TNS2, TOM1, TOP6BL, TP53I3, TPM1, TRA2A, TRAF4, TRAPPC2L, TRAPPC4, TRAPPC6A, TRAPPC6B, TRIM24, TRIM3, TRIM69, TRIO, TRIT1, TRMT1, TRMT10B, TRMT6, TRO, TRPM4, TRPM7, TRPT1, TRRAP, TSLIG1, TSPAN17, TSPAN31, TSTD2, TTC1, TTC19, TTC21A, TTC31, TTC8, TTLL3, TUBGCP4, TUBGCP6, TVP23C-CDRT4, TWNK, TXNDC9, TXNRD1, TYROBP, U2AF1, U2AF1L4, U2AF2, UBAP2L, UBE2D4, UBE2I, UBE2J2, UBE3B, UBL5, UBQLN1, UBR3, UFD1, ULK3, UMPS, UNKL, UPF1, UPP1, UPRT, USF1, USP21, USP48, USP5, USP54, USP8, USP9X, UTP4, VAMP7, VARS1, VCL, VCPKMT, VEGFA, VPS28, VPS29, WBP1, WDR18, WDR26, WDR35, WDR4, WDR45, WDR73, WDR83, WDR90, WDR91, WHR1, WNK1, WRAP53, WWC1, WWC2, XPNPEP1, YAP1, YDJC, YY1AP1, ZBED11, ZBTB35, ZC3H11A, ZC3H14, ZDHHC14, ZDHHC4, ZFAND1, ZFPL1, ZGPAT, ZHX3, ZIM2, ZMYM3, ZMYM5, ZMYND8, ZNF276, ZNF280D, ZNF3, ZNF302, ZNF33A, ZNF34, ZNF384, ZNF410, ZNF415, ZNF418, ZNF461, ZNF544, ZNF558, ZNF598, ZNF621, ZNF664, ZNF688, ZNF692, ZNF707, ZNF740, ZNF821, ZSCAN5A, ZSWIM8, ZZEF1
